Paper: PMC8980884
Gene lists read by software from the paper's tables and supplementary files (Rummagene). Names were converted to human gene symbols, whatever the organism studied; row order is not kept.

Column: mmc3.xlsx-All_data-Gene
Caption: Supplemental Table 3
Genes (49): APC AR ARAF ARID1A ATM BRAF BRCA1 BRCA2 CCND1 CCND2 CCNE1 CDH1 CDK12 CDK4 CDK6 CDKN2A CTNNB1 DDR2 EGFR ESR1 FGFR1 FGFR2 GNAS HNF1A HRAS IDH2 KIT KRAS MAP2K1 MAPK1 MAPK3 MET MLH1 MPL MYC NFE2L2 NOTCH1 NRAS NTRK1 PDGFRA PIK3CA PTEN RB1 RET ROS1 SMAD4 STK11 TERT TP53
